Paper: PMC1679804
Source: Rummagene, which extracts columns of genes from supplementary tables. Genes are given as human symbols even where the study used another organism, and not in the table's order.

Column: 1748-7188-1-22.nxml--Genes
Caption: genes are also listed in SCPD [1], the promoter database of Saccharomyces cerevisiae. In **10**  UASH and URS1H Binding SitesZIP1MEI4DMC1SPO13MER1SPO16REC104RED1REC114MEK1Motif
Genes (8): ADARB1, C1orf146, DMC1, MAP2K1, MEI4, MEIKIN, REC114, SLC39A1
